Paper: PMC11585558 (part 5 of 7)
Gene lists read by software from the paper's tables and supplementary files (Rummagene). Names were converted to human gene symbols, whatever the organism studied; row order is not kept.

Column: 41467_2024_54547_MOESM10_ESM.xlsx-LFSMBP-PDX-Merged-Clone4_n
Genes (1885): AAAS, AAGAB, AANAT, ABCA2, ABHD14A, ABHD14A-ACY1, ABHD14B, ABHD2, ABLIM3, ABRACL, ABTB3, ACADM, ACAP3, ACBD5, ACD, ACKR3, ACSL4, ACTB, ACTL6B, ACTR1B, ACTR3B, ADAM22, ADAM23, ADARB1, ADCK2, ADCYAP1, ADD1, ADHFE1, ADIPOR1, ADIPOR2, ADSL, AEBP1, AFTPH, AGPAT1, AK4, AK9, AKAP13, AKR7A2, ALDH1A3, ALG11, AMBRA1, AMDHD2, AMER2, AMMECR1, AMZ2, ANK3, ANKLE2, ANKRD12, ANKRD17, ANKRD65, ANKZF1, ANP32A, ANXA7, AP1B1, AP3M2, AP5M1, APBA2, APBB1, APEH, APEX2, APH1A, APH1B, APMAP, APOL4, APP, APPL1, APPL2, APRT, APTX, ARCN1, ARF4, ARGLU1, ARHGAP17, ARHGAP31, ARHGAP9, ARHGDIG, ARHGEF2, ARHGEF3, ARHGEF4, ARHGEF9, ARIH1, ARL14EP, ARL16, ARL2BP, ARL5A, ARL6IP1, ARL6IP4, ARL6IP5, ARLN, ARMC8, ARMC9, ARMCX1, ARMCX3, ARPC2, ARVCF, ASB13, ASH1L, ASPHD1, ASRGL1, ASXL1, ATAD1, ATAD2B, ATAD3A, ATAT1, ATF6, ATG13, ATG4A, ATG7, ATN1, ATOH1, ATP13A1, ATP1A3, ATP2B1, ATP2B4, ATP5F1A, ATP5MC2, ATP5MC3, ATP5ME, ATP5PO, ATP6AP1, ATP6AP2, ATP6V0A1, ATP6V0C, ATP6V0D1, ATP6V0E2, ATP6V1A, ATP6V1C1, ATP6V1E1, ATP6V1F, ATP6V1G1, ATP6V1G2, ATP8A1, ATRAID, ATRX, ATXN10, ATXN2, ATXN7L2, AURKAIP1, B2M, B3GAT1, B3GAT3, BAD, BAG1, BAIAP2, BANP, BAP1, BARHL1, BBIP1, BBX, BCAS2, BCL2L13, BCL7C, BCOR, BECN1, BET1, BEX1, BEX2, BEX3, BEX4, BICD1, BLCAP, BLOC1S5, BLOC1S6, BLTP3A, BNIP3, BORCS6, BPTF, BRAT1, BRD2, BRD3, BRI3, BRK1, BRPF1, BRSK1, BRWD1, BTBD1, BTG1, BTG2, BUD23, BZW1, BZW2, C11orf68, C12orf57, C15orf40, C16orf89, C18orf32, C1QBP, C1QL1, C1orf115, C1orf21, C1orf50, C2CD2L, C3orf18, C3orf22, C5orf22, C6orf47, C8orf33, C9orf78, CA14, CABP1, CACNA1A, CACNA2D1, CACNB2, CACNG2, CADM3, CALCOCO1, CALM2, CALR, CALU, CAMK2B, CAMK2G, CAMSAP1, CAND1, CAPN15, CAPNS1, CASC3, CASP2, CASTOR2, CATSPER2, CBFA2T3, CBLB, CBR1, CBR4, CBX5, CBX7, CCDC136, CCDC154, CCDC174, CCDC28B, CCDC71, CCDC88B, CCDC91, CCDC92, CCM2, CCNC, CCND1, CCND2, CCNDBP1, CCNI, CCNL1, CCNL2, CCSAP, CCSER2, CCT3, CCT4, CCT7, CD151, CD248, CD27, CD276, CD47, CD63, CD81, CD99, CDC42, CDH22, CDIP1, CDK11B, CDK16, CDK20, CDK2AP2, CDK4, CDK6, CDKL3, CDKN2C, CECR2, CELF2, CELSR2, CEND1, CENPT, CENPV, CEP126, CEP170, CERKL, CERS2, CERS6, CFAP251, CFAP298, CFAP410, CFAP68, CFLAR, CHAMP1, CHCHD10, CHCHD2, CHCHD4, CHD3, CHD4, CHD7, CHD9, CHGA, CHGB, CHID1, CHKB, CHLSN, CHMP2B, CHMP4B, CHPF, CHRFAM7A, CHRNA1, CHST10, CHTF18, CHTF8, CIAO1, CIAO2B, CIAO3, CIAPIN1, CIB1, CLASP1, CLCN3, CLCN4, CLDN1, CLDN12, CLEC16A, CLIC1, CLIC3, CLIP3, CLNS1A, CLPB, CLSTN1, CLSTN3, CLTA, CMIP, CNBP, CNIH2, CNOT11, CNPPD1, CNPY1, CNTN1, COASY, COG6, COG7, COMMD6, COMMD7, COPG1, COPS7A, COPZ1, COQ10B, COQ3, COQ4, COQ8A, COX14, COX4I1, COX5A, COX5B, CPE, CPLX1, CPM, CPNE1, CPPED1, CPXM1, CRACR2B, CRAT, CRCP, CREBZF, CRELD1, CRHR1, CRTAC1, CRTAP, CRTC3, CRYBG3, CS, CSAD, CSDE1, CSNK1E, CSRP1, CTDSP1, CTSB, CTSD, CTSO, CTSZ, CTTNBP2, CUL4A, CUL4B, CUTC, CXCL12, CXCR4, CYB5R1, CYB5R3, CYP2R1, CYYR1, CZIB, DAB2IP, DACH1, DACT1, DAGLB, DAPL1, DARS1, DBI, DBX2, DCAF8, DCP1A, DCTN1, DCTN2, DCTN5, DCUN1D1, DDB1, DDOST, DDR1, DDT, DDX10, DDX17, DDX18, DDX23, DDX27, DDX28, DDX3X, DDX50, DDX54, DDX6, DENND6B, DERA, DET1, DEXI, DGCR2, DGCR6L, DGCR8, DHDDS, DIS3L, DLD, DLG4, DLGAP3, DLL3, DMXL2, DNAJB6, DNAJC11, DNAJC17, DNAJC7, DNAL4, DNASE1, DOCK1, DOLPP1, DPAGT1, DPM3, DPY30, DPYSL5, DR1, DRAM2, DRC11, DRC9, DRD2, DRG1, DRGX, DSTN, DUSP12, DUSP15, DUSP26, DVL2, DYNC1I1, DYNC1I2, DYNLL2, DYNLT1, DYNLT2B, EBF2, EBNA1BP2, EBPL, ECI2, EDC3, EDEM2, EDNRB, EEF1A1, EEF1B2, EFHC2, EFNB1, EFNB3, EHMT1, EI24, EID1, EIF1, EIF1AX, EIF2AK1, EIF2B1, EIF2B3, EIF2S2, EIF2S3, EIF3B, EIF3D, EIF3F, EIF3L, EIF4A2, EIF4B, EIF4EBP2, EIF4G2, EIF5A, ELAC2, ELAPOR2, ELAVL4, ELK3, ELOB, ELP3, EMC4, EMID1, ENC1, ENO2, ENTREP3, EP300, EPB41, EPC2, EPHA3, EPHB2, EPHX2, EPRS1, ERAL1, ERCC3, ERCC8, ERLEC1, ERN1, ERV3-1, ESD, ETV1, ETV5, EWSR1, EXD3, FAAH, FAAP20, FAM114A1, FAM120B, FAM167A, FAM168B, FAM219A, FAM219B, FAM229B, FAM43B, FAM47E, FAM50B, FAM76A, FBLN1, FBXL16, FBXO9, FBXW2, FBXW5, FECH, FES, FGFR1OP2, FHIT, FHL1, FIS1, FKBP1A, FKBP4, FKBP7, FLCN, FLOT1, FLRT3, FLT4, FLYWCH1, FNDC3A, FOS, FOXO1, FOXO6, FOXP1, FOXP2, FOXS1, FRG1, FRMD4B, FSAF1, FSTL4, FTCDNL1, FUBP1, FUNDC2, FXR1, G6PC3, GABARAP, GAK, GALK2, GALT, GAP43, GAS2L1, GAS6, GATAD2B, GATD3, GCC2, GCSH, GEMIN8, GET4, GFAP, GGA1, GIGYF2, GIT1, GLG1, GLO1, GLOD4, GLRX2, GLUL, GLYCTK, GNAI1, GNAO1, GNAS, GNB2, GNB5, GNG10, GNG11, GNG4, GNL1, GNL2, GNL3L, GNS, GOLM1, GOSR1, GOT2, GPALPP1, GPAM, GPATCH11, GPATCH3, GPATCH8, GPBP1L1, GPM6A, GPN2, GPR78, GPS2, GPSM1, GPX1, GREB1L, GRIA2, GRIK5, GRINA, GRIPAP1, GRK3, GSN, GSTA4, GSTM2, GTF2A2, GTF2F2, GTF2I, GTF3A, GTF3C1, GTF3C3, GYG1, GZF1, H1-0, H2BC15, H3-3B, HACD2, HADHA, HAGH, HAPSTR1, HAT1, HCAR1, HCAR2, HCFC1R1, HDDC2, HDHD3, HDHD5, HEBP1, HECW2, HEMK1, HERC4, HERPUD1, HES5, HEY2, HIBADH, HIC2, HID1, HIGD1A, HINT2, HLA-A, HLA-C, HLA-DMA, HMBS, HMGB1, HMGN1, HMGN2, HNRNPH2, HOMER2, HPCA, HPCAL1, HS1BP3, HSBP1, HSD11B2, HSD17B8, HSP90AB1, HSPA5, HSPE1, HTATSF1, HUWE1, HYOU1, IARS1, IDH3B, IDS, IFFO1, IFT27, IFT38, IFT88, IGBP1, IGFBPL1, IL17RA, IL17RC, IL20RA, IMP3, IMPDH2, INA, INCENP, ING4, INKA2, INO80D, INPP5D, INSM1, INSM2, INTS11, INTU, IP6K1, IP6K2, IPO13, IPO5, IQCK, IRAK1, IRS2, ISCA1, ISCU, ISG20L2, ITFG2, ITGA6, ITGAE, ITGBL1, ITM2B, ITM2C, ITPRID2, IVD, JAK1, JMJD1C, JOSD1, JUN, JUNB, JUP, KALRN, KATNAL2, KATNB1, KBTBD4, KBTBD6, KBTBD7, KCNJ6, KCNK1, KCNQ2, KCTD17, KDELR1, KDM1A, KDM1B, KDM5C, KDM5D, KDM6B, KIAA0930, KIAA1143, KIAA1614, KIF16B, KIF1A, KIF21A, KIF26A, KIF5A, KIF5C, KIFC2, KLC2, KLC4, KLF12, KLF13, KLHDC10, KLHDC2, KLHDC8A, KLHL15, KLHL4, KMT2E, KNOP1, KPNA1, KPNA4, KRCC1, KREMEN1, KRR1, KRTCAP2, L3MBTL2, LAMP1, LAMP2, LAMTOR1, LAMTOR4, LAP3, LARP6, LBR, LCNL1, LDAH, LDB3, LDHB, LEKR1, LEMD2, LGALS3BP, LHFPL2, LHPP, LHX1, LIG4, LIMD1, LIPA, LIX1L, LMAN1, LMLN, LMNA, LMO2, LRCH2, LRCH3, LRRC23, LRRC27, LRRFIP1, LRSAM1, LTC4S, LURAP1L, LYRM1, LYRM7, LYST, LZTS3, M6PR, MAB21L1, MAD1L1, MAD2L1BP, MAFF, MAGED1, MAGEF1, MAMDC2, MAML2, MAN1A2, MANEA, MANEAL, MAP1A, MAP1LC3A, MAP2, MAP2K1, MAP3K11, MAP3K2, MAP4, MAP7D2, MAPK6, MAPK7, MAPRE3, MARCHF8, MARCKS, MARCKSL1, MARS2, MARVELD1, MAVS, MAX, MBTPS1, MBTPS2, MCAT, MCFD2, MCM3AP, MCRS1, MDFIC, MDK, MEA1, MEAF6, MECP2, MED1, MED15, MED21, MED24, MEF2A, MEIS1, MEN1, METAP2, METRN, METTL5, MFN2, MFSD1, MGMT, MICAL1, MICU1, MICU2, MIEN1, MIGA1, MIMS2, MITD1, MKRN1, MKRN2, MLF2, MLLT11, MLST8, MLX, MMAB, MMADHC, MMP11, MMP2, MMP24OS, MOB1A, MOB4, MOCS1, MORF4L1, MORF4L2, MORN4, MOSMO, MOSPD3, MPHOSPH8, MPPED2, MPRIP, MPST, MPV17, MRAP2, MRFAP1L1, MRLN, MROH6, MRPL14, MRPL18, MRPL20, MRPL23, MRPL28, MRPL49, MRPL9, MRPS18B, MRPS2, MRPS26, MRPS34, MRPS9, MT-ATP6, MT-CO2, MT-CYB, MT-ND2, MT-ND3, MT-ND4, MT-ND4L, MT-ND5, MTCH1, MTERF2, MTHFS, MTIF3, MTLN, MTM1, MTMR6, MTSS2, MTUS1, MUC12, MVD, MYBPHL, MYCBP2, MYD88, MYH10, MYO9A, MYOCD, N4BP2L1, NAA16, NAB1, NABP2, NACA, NAGLU, NAIF1, NAIP, NANOS1, NAP1L4, NAPA, NAPEPLD, NAPG, NAT10, NATD1, NAXE, NBEA, NBPF1, NBR1, NCALD, NCAM1, NCBP3, NCK2, NCKAP5L, NCLN, NCOA4, NCOA5, NCOR1, NDFIP2, NDN, NDP, NDRG1, NDST2, NDUFA1, NDUFA10, NDUFA5, NDUFA9, NDUFAF3, NDUFB10, NDUFB3, NDUFB5, NELL2, NEO1, NEU1, NEUROD1, NEUROD2, NEUROD6, NFASC, NFATC2IP, NFE2L2, NFIA, NFKBIZ, NGEF, NGF, NGFR, NGLY1, NGRN, NICN1, NID1, NIFK, NINJ1, NIPSNAP1, NIT1, NIT2, NKAIN4, NKIRAS2, NLRP1, NME2, NME3, NME6, NMNAT2, NNAT, NOL10, NOL3, NOL4, NOM1, NONO, NOVA1, NPIPB5, NPRL3, NR1D2, NR4A1, NR4A2, NRCAM, NRIP2, NRN1, NRSN2, NSFL1C, NSL1, NSMCE1, NSMCE3, NSRP1, NSUN6, NT5C2, NT5C3A, NT5M, NTRK3, NUB1, NUCLEOLIN, NUDC, NUDT18, NUDT22, NUP42, NUP58, NUP93, NUPR1, NXPE3, OAZ2, OBI1, OBSCN, OBSL1, ODF2, ODR4, OGA, OGFOD3, OGT, ONECUT2, OPHN1, OPLAH, ORAI2, ORAI3, OSTM1, OVCA2, OXSR1, P3H4, PABIR1, PABIR2, PABPC1L, PACSIN2, PAFAH2, PAK1IP1, PAM, PARD3, PARK7, PARN, PARP10, PARP6, PAX6, PCBP1, PCBP2, PCBP4, PCGF1, PCGF2, PCLO, PCMTD2, PCSK1N, PCYT1B, PDCD2, PDE1C, PDE4DIP, PDHA1, PDHB, PDIA2, PDIA6, PDIK1L, PDRG1, PDS5B, PDXDC1, PDZD8, PEBP1, PEDS1, PELP1, PES1, PEX11A, PEX5, PFDN5, PFKM, PGAM1, PGAP2, PGBD5, PGK1, PGM1, PHACTR4, PHB2, PHF14, PHF2, PHF5A, PHF6, PHLDA3, PHYH, PIAS1, PIAS3, PIBF1, PID1, PIGL, PIGM, PIGN, PIGO, PIGS, PIM3, PIN4, PITHD1, PJA1, PKM, PKN2, PKN3, PLA2G6, PLAAT3, PLCB3, PLCH2, PLEKHA6, PLEKHB1, PLEKHB2, PLEKHO2, PLXNA3, PLXNB2, PM20D2, PMAIP1, PNPLA2, PNRC1, POC1B, PODXL2, POGK, POLD2, POLD4, POLDIP2, POLR1D, POLR2F, POLR2J3, POLR2L, POLR2M, POLR3D, POLR3GL, POM121, POMP, POMT1, POU3F3, POU6F2, PPARA, PPARGC1B, PPCS, PPHLN1, PPIB, PPIE, PPIG, PPM1F, PPOX, PPP1R11, PPP1R1B, PPP1R3D, PPP2CB, PPP2R2C, PPP3CB, PPP3R1, PPP4C, PPP4R2, PPP4R3B, PPT2, PRCD, PRDM15, PRDX1, PRDX3, PRDX4, PRDX5, PREB, PRICKLE4, PRKAR1A, PRKAR2A, PRKCB, PRKX, PRMT2IP, PROSER1, PRPF40B, PRPF8, PRPS1, PRRC2B, PRRC2C, PRRT2, PRXL2A, PRXL2B, PSAP, PSD, PSEN2, PSMA1, PSMA7, PSMB3, PSMD7, PSME3, PSME3IP1, PSMG3, PSRC1, PSTPIP1, PTBP3, PTCD1, PTCD3, PTCH2, PTGDS, PTGES2, PTMS, PTP4A3, PTPA, PTPMT1, PTPN11, PTPN18, PTRH1, PTTG1IP, PUF60, PUM2, PURA, PWWP2A, PXK, PYCARD, PYCR2, QRICH1, QSER1, R3HCC1, R3HDM1, R3HDM2, RAB11A, RAB13, RAB26, RAB28, RAB34, RAB36, RAB3GAP1, RAB40C, RAB5A, RAB6A, RAB9A, RABEP1, RABEP2, RABL2A, RABL2B, RAC1, RASA4, RASAL2, RASGEF1C, RASSF1, RASSF2, RB1CC1, RBFOX1, RBFOX3, RBM10, RBM38, RBM7, RBMS1, RBMX2, RBPJ, RBSN, RBX1, RC3H1, RC3H2, RCAN3, RCBTB1, RCBTB2, RDH14, REEP3, RENBP, RERE, RETREG2, RFC3, RFTN2, RFX5, RGL1, RGS10, RGS16, RHBDD2, RHBDL1, RHOA, RHOB, RHOBTB1, RHOJ, RHOT2, RIOX2, RIT1, RITA1, RLIG1, RNASET2, RND3, RNF10, RNF11, RNF113A, RNF135, RNF146, RNF167, RNF185, RNF187, RNF213, RNF31, RNF40, RNH1, RNPS1, ROBO1, ROCK2, ROGDI, ROM1, ROR1, RPA1, RPA2, RPAIN, RPIA, RPL10A, RPL11, RPL13, RPL15, RPL17, RPL19, RPL21, RPL23, RPL23A, RPL24, RPL26, RPL27, RPL27A, RPL29, RPL3, RPL31, RPL32, RPL35A, RPL36A, RPL37A, RPL39, RPL4, RPL41, RPL5, RPL6, RPL7A, RPL7L1, RPL9, RPRD1A, RPS10, RPS15A, RPS18, RPS19BP1, RPS2, RPS24, RPS26, RPS27A, RPS27L, RPS3A, RPS4X, RPS6, RPS6KL1, RPS7, RPSA, RPSA2, RSBN1, RSL1D1, RSL24D1, RSPH3, RSRC1, RTCA, RTCB, RTF1, RTKN, RTL8C, RTN1, RUNDC3A, RUNX1T1, RUNX3, RUVBL1, RXRA, RXRB, S100A10, S100A16, S100PBP, SACS, SALL2, SAMM50, SAP130, SAP18, SAR1A, SART3, SAT1, SBNO1, SCAMP5, SCAND1, SCG3, SCHIP1, SCML2, SCNM1, SCO2, SCRN1, SCRN2, SCYL1, SDC3, SEC16A, SECISBP2L, SELENBP1, SELENOK, SELENON, SEMA5A, SEPTIN11, SEPTIN4, SERF2, SERGEF, SERINC1, SERP1, SERP2, SERPINB6, SERTAD4, SET, SETBP1, SETD5, SETX, SEZ6L, SEZ6L2, SF3A1, SF3A3, SF3B1, SFRP1, SFRP5, SFT2D3, SFXN2, SFXN4, SGMS1, SH2B1, SH3BP2, SH3BP4, SH3BP5, SH3GL2, SH3GLB1, SH3RF3, SHARPIN, SHF, SHISA4, SHISAL2A, SHMT2, SIN3B, SINHCAF, SIRAL2, SIRT3, SKAP2, SKIC2, SKIC8, SLC12A9, SLC16A2, SLC25A14, SLC25A22, SLC25A3, SLC25A39, SLC25A43, SLC25A46, SLC25A6, SLC27A3, SLC29A4, SLC2A3, SLC30A5, SLC35B2, SLC35B4, SLC35C1, SLC35E2B, SLC35H1, SLC39A13, SLC44A3, SLC46A1, SLC4A11, SLC4A1AP, SLC71A1, SLC7A14, SLC9A1, SLC9D1, SLK, SMAD2, SMARCA5, SMARCB1, SMDT1, SMG1, SMIM29, SMIM30, SMPD1, SNAP25, SNCB, SNN, SNRNP200, SNRNP35, SNRNP70, SNRPA1, SNRPC, SNU13, SNURF, SNX1, SNX10, SOD2, SON, SORBS1, SPACA9, SPARCL1, SPATA13, SPATA32, SPATA6, SPATS2L, SPG21, SPG7, SPIN4, SPNS1, SPNS3, SPON2, SPPL2A, SPPL3, SPR, SPRED1, SPRED2, SPSB3, SPTAN1, SPX, SRGAP1, SRP14, SRP9, SRRD, SRRM2, SRRM4, SRSF11, SRSF9, SSB, SSR2, SSTR2, SSX2IP, ST13, ST6GALNAC4, ST6GALNAC6, ST8SIA3, STAG1, STAMBP, STARD10, STAT5B, STEAP3, STK16, STKLD1, STMN3, STN1, STOML2, STRAP, STUB1, STX1A, STX4, STXBP1, STXBP6, SUCLG1, SUCLG2, SUCO, SUGT1, SULT1C4, SUMF1, SUMO1, SUN1, SUN2, SUOX, SUPT20H, SUPT6H, SURF1, SUZ12, SYCE1L, SYF2, SYN1, SYNGAP1, SYNGR1, SYP, SYS1, SYT11, SYT7, TAB1, TADA3, TAF12, TAF9B, TAFA5, TARS2, TARS3, TASOR2, TBC1D4, TBC1D5, TBCB, TBCC, TBCCD1, TBP, TCEA2, TCEAL5, TCEAL7, TCEAL8, TCEAL9, TCEANC2, TCF4, TCTN2, TECPR1, TEF, TERF2IP, TEX30, TEX9, TFAM, TGOLN2, THAP2, THEM4, THNSL2, THRA, THSD7A, TIA1, TIFA, TIMCC, TIMM10B, TIMM17B, TIMM9, TIMMDC1, TIMP1, TIPIN, TKFC, TLE1, TLE3, TLE4, TLK2, TLX3, TM2D1, TM4SF1, TM7SF3, TMA7, TMCC2, TMCC3, TMEM106B, TMEM106C, TMEM108, TMEM120B, TMEM127, TMEM14B, TMEM177, TMEM178A, TMEM181, TMEM183A, TMEM184B, TMEM185A, TMEM186, TMEM187, TMEM203, TMEM218, TMEM219, TMEM229B, TMEM25, TMEM254, TMEM267, TMEM268, TMEM35A, TMEM41A, TMEM42, TMEM50B, TMEM59L, TMEM63B, TMEM80, TMEM87B, TMEM9, TMEM97, TMEM98, TMF1, TMT1A, TMTC4, TMUB2, TMX2, TNRC18, TOB2, TOMM20, TOMM22, TOMM34, TP53I13, TP53INP2, TPBGL, TPD52L2, TPI1, TPM1, TPP2, TPRKB, TPT1, TRAF7, TRAK1, TRAPPC1, TRAPPC9, TRH, TRIB1, TRIM11, TRIM23, TRIM45, TRIM61, TRIM69, TRIM8, TRIP12, TRIT1, TRMT10B, TRMT10C, TRMT2A, TRMU, TRNAU1AP, TRPC1, TRRAP, TSC22D3, TSFM, TSGA10, TSLIG3A, TSLIG3C, TSN, TSPAN14, TSPAN3, TSPAN31, TSPAN4, TSPAN5, TSPAN7, TSPYL1, TSR2, TSSC4, TST, TTC14, TTC19, TTC21B, TTC23, TTC3, TTLL1, TTLL12, TTYH2, TUBA1C, TUBG1, TUBGCP4, TUFM, TULP3, TXLNA, TXLNG, TXN, TXN2, TXNIP, TXNL4B, U2AF1, UAP1, UBA6, UBAC2, UBALD1, UBAP2L, UBASH3B, UBB, UBC, UBE2E2, UBE2E3, UBE2G2, UBE2I, UBE2Q1, UBE3A, UBFD1, UBL3, UBL7, UBN1, UBR5, UBTF, UBXN4, UCHL3, UCHL5, UFM1, UNC5C, UNK, UPF3B, UQCR10, UQCRC2, UROS, USP12, USP13, USP19, USP20, USP22, USP34, USP42, USP5, USP9X, UTP14C, UTP6, UTRN, UVSSA, UXT, VAMP2, VAT1, VCF2, VGLL4, VMA12, VMA22, VPS16, VPS18, VPS25, VPS26A, VPS26C, VPS35, VPS36, VPS39, VPS45, VPS51, VPS52, VRK2, VSTM4, VWA1, WASF1, WASF3, WASHC2C, WBP1, WDFY2, WDR13, WDR4, WDR45, WDR47, WDR54, WDR6, WDR73, WDR75, WIPI2, WNK2, XBP1, XKR7, XRCC5, XRCC6, XRN2, YARS2, YIF1B, YPEL1, YPEL3, YWHAB, YWHAE, YWHAH, ZBTB17, ZBTB20, ZBTB9, ZC3H11A, ZC3H15, ZC3H4, ZC3H6, ZC3H7A, ZC3H7B, ZC3H8, ZDHHC12, ZDHHC4, ZEB2, ZER1, ZFAND1, ZFAND2A, ZFAND3, ZFAND6, ZFP36L1, ZFP69, ZFPL1, ZFYVE19, ZFYVE27, ZHX1, ZHX2, ZIC1, ZMAT5, ZMYM2, ZMYM5, ZNF148, ZNF174, ZNF232, ZNF233, ZNF236, ZNF281, ZNF322, ZNF384, ZNF500, ZNF598, ZNF638, ZNF664, ZNF691, ZNF775, ZNF800, ZNF821, ZNF84, ZNF862, ZNF98, ZNHIT1, ZSWIM7

Column: 41467_2024_54547_MOESM10_ESM.xlsx-LFSMBP-PDX-Merged-Clone5_n
Genes (1882): A1BG, AAMP, AARS2, ABCC1, ABCC5, ABHD3, ABLIM1, ABRACL, ACAA2, ACAT1, ACBD6, ACKR1, ACKR3, ACO2, ACOT8, ACP6, ACSF2, ACSL3, ACTG1, ACTN2, ACTN4, ACY1, ADAM10, ADD3, ADGRA3, ADH5, ADI1, ADIPOR1, ADIPOR2, ADM2, AFAP1, AFF1, AGAP3, AGBL3, AGGF1, AGO2, AGPAT3, AGTRAP, AHDC1, AIG1, AK2, AK3, AK9, AKAP9, ALDH1A3, ALDH6A1, ALDOA, ALG3, ALG8, ALKBH6, AMN1, AMPH, ANAPC10, ANAPC15, ANAPC16, ANAPC7, ANGPTL2, ANKHD1, ANKRD27, ANKRD36, ANKRD42, ANKRD46, ANKS1A, ANP32B, ANTXR2, ANXA7, AP2A2, AP2M1, AP2S1, AP3M2, AP4M1, AP4S1, APOL4, APPBP2, APPL2, ARF4, ARF5, ARFGAP1, ARFGEF2, ARFIP2, ARHGAP12, ARHGAP17, ARHGEF1, ARID1B, ARL14EP, ARL6IP4, ARMC10, ARMC2, ARMC7, ARMCX2, ARRDC1, ARRDC3, ARV1, ARVCF, ASAH1, ASCC2, ASNS, ASNSD1, ATF4, ATF6, ATF6B, ATG12, ATG3, ATIC, ATL2, ATP11C, ATP13A1, ATP1A1, ATP5F1C, ATP5F1E, ATP5MF, ATP5PB, ATP5PF, ATP6V0B, ATP6V0E1, ATP6V0E2, ATP6V1B2, ATP6V1H, ATP8B2, ATPSCKMT, ATR, ATRIP, ATRX, ATXN10, ATXN2L, AUTS2, AZI2, AZIN1, B3GAT3, B4GALNT1, BACC1, BARD1, BASP1, BAZ1B, BBS7, BCAP31, BCAR3, BCHE, BCKDK, BCL2L1, BCL2L12, BCLAF1, BDH2, BEND5, BFAR, BICD2, BICRAL, BID, BIN3, BIRC2, BLOC1S1, BLOC1S5, BLVRA, BMERB1, BMP1, BMPR1A, BOD1L1, BOLA1, BOLA2B, BORA, BORCS8, BPHL, BPNT2, BRAF, BRD3OS, BRI3, BRINP1, BRIP1, BRIX1, BRMS1, BRWD1, BSG, BTBD19, BTBD2, BTBD3, BTF3, BTF3L4, BTG3, BUB3, BZW1, C11orf71, C15orf61, C17orf100, C1QL1, C1orf52, C20orf96, C5orf15, C6orf52, C8orf48, C9orf72, CAB39L, CABIN1, CACNA1H, CACNB3, CACYBP, CADM1, CALCOCO2, CALD1, CALHM2, CALM1, CALM3, CALU, CAMK2D, CAMKK2, CAMKV, CAMTA1, CANX, CAPN2, CAPZA1, CARD19, CARHSP1, CASC3, CAST, CBARP, CBFA2T2, CBR1, CBR3, CBR4, CBX1, CBX3, CBX6, CCAR2, CCDC106, CCDC12, CCDC138, CCDC171, CCDC28A, CCDC50, CCDC59, CCDC6, CCDC77, CCN1, CCNC, CCNL2, CCNT1, CCPG1, CCS, CCSER2, CCT2, CCT5, CD276, CD320, CD63, CD9, CDADC1, CDC123, CDC16, CDC20, CDC37, CDC42EP4, CDC6, CDCA3, CDCA4, CDCA8, CDH10, CDK1, CDK11A, CDK19, CDK2AP1, CDK5RAP1, CDK5RAP3, CDKAL1, CDPF1, CEBPG, CEBPZOS, CELF1, CENPC, CENPM, CENPQ, CENPT, CEP104, CEP126, CEP250, CEP41, CEP57, CEP70, CEP85, CERS2, CERS5, CFAP298, CFAP69, CGREF1, CHAF1B, CHAMP1, CHCHD10, CHCHD2, CHCHD6, CHD3, CHD6, CHD8, CHGA, CHI3L2, CHKA, CHMP1B, CHORDC1, CHRNA1, CHTF18, CIAO2A, CIAO2B, CIB1, CILK1, CIP2A, CISD1, CISD3, CKAP5, CKB, CKLF, CKS1B, CLASRP, CLDN12, CLINT1, CLK2, CLMB, CLU, CMAS, CMBL, CMTM6, CMTR1, CNN3, CNOT1, CNOT10, CNOT2, CNOT8, CNPPD1, CNPY2, CNRIP1, CNTN4, CNTRL, COG1, COL28A1, COL6A1, COMMD1, COMMD2, COMMD5, COMMD7, COMT, COPG1, COPG2, COPS6, COPS8, COQ10B, COQ6, COX16, COX6A1, COX6C, CPLX1, CPQ, CRACR2B, CREB1, CREBRF, CREBZF, CRELD1, CREM, CRK, CRLS1, CRMP1, CRPPA, CRYBG3, CSE1L, CSKMT, CSNK1A1, CSNK1D, CSPP1, CSRP2, CSTF3, CTBP2, CTDSP2, CTDSPL2, CTPS2, CTTN, CUTA, CWC27, CXADR, CXCR4, CXXC5, CYB5D1, CYBC1, CYC1, CYCS, CYP20A1, DAD1, DAP, DBP, DCPS, DCTN3, DCUN1D1, DCUN1D5, DDHD2, DDT, DDX24, DDX49, DDX51, DDX56, DDX6, DECR2, DEDD, DENND4B, DENND6B, DENR, DES, DGCR6, DHRS4L2, DHX34, DHX36, DIABLO, DIAPH2, DIP2C, DIS3L, DLL3, DLX6, DMPK, DNAAF5, DNAH5, DNAJB11, DNAJC14, DNAJC18, DNAJC19, DNAJC2, DNAJC24, DNAJC3, DNAJC5, DNAJC7, DNAJC8, DNM2, DNMT3A, DOK5, DOP1B, DPP7, DPP9, DPY19L3, DPYSL2, DPYSL4, DRAM2, DRAP1, DTNA, DTNBP1, DUSP10, DUSP28, DYNC1H1, DYNLRB1, DYRK1B, E2F5, E4F1, ECT2, EEF1AKMT2, EEF1AKMT3, EEF1G, EEF2, EFHC1, EFS, EHD1, EID2B, EIF2A, EIF2AK1, EIF2B3, EIF2B5, EIF2D, EIF2S3B, EIF3A, EIF3E, EIF3H, EIF3K, EIF3L, EIF3M, EIF4A3, EIF4B, EIF4E, EIF4E2, EIF4G1, EIF4G3, EIF5A, ELAC1, ELAC2, ELAVL2, ELF2, ELK3, ELMOD3, ELOB, ELOC, ELP5, EMC10, EMC3, EMC9, EMG1, ENSA, ENY2, EPB41L3, EPHB4, EPHB6, EPS15, ERAP1, ERBIN, ERCC6L2, ERF, ERGIC3, ERLIN2, ERO1A, ERP44, ETAA1, ETFA, ETFDH, EWSR1, EXD3, EXOC3, EXOC7, EXOSC4, EXOSC8, EXTL2, EYS, EZH2, FAF1, FAIM, FAM117B, FAM120B, FAM20C, FAM216A, FAM221A, FAM229B, FAM3C, FAM86B1, FAM89B, FANCL, FARP1, FARSB, FASTKD3, FBL, FBLN7, FBXL6, FBXO11, FBXO17, FBXO28, FBXO32, FBXW5, FDPS, FDXR, FGFR1, FIBP, FIGNL1, FIP1L1, FIS1, FKBP14, FKBP2, FKBP4, FKBP7, FLNB, FLNC, FLOT2, FLVCR1, FMC1-LUC7L2, FMR1, FNDC3A, FNIP2, FOXP1, FOXS1, FRMD4A, FRRS1L, FSAF1, FSTL1, FSTL3, FUBP1, FUCA2, FXR1, FXYD1, FYN, FZD3, G3BP2, G6PC3, GAA, GABPB1, GADD45G, GALM, GALNS, GALNT11, GART, GAS2L1, GATM, GEM, GEMIN6, GEMIN8, GET4, GFUS, GGA1, GGA2, GGA3, GIGYF1, GINM1, GIT1, GLCE, GLI2, GLI3, GLS, GLTP, GMCL1, GNB1, GNG10, GNL1, GNL2, GNPDA2, GNPNAT1, GNPTG, GOLGA7, GOLPH3, GPAT4, GPBP1, GPM6A, GPR108, GPR150, GPR3, GPR63, GPRASP2, GPRC5B, GPSM1, GPX1, GRAMD1A, GRB2, GRIN2C, GRINA, GRN, GRPEL1, GSDME, GSE1, GSKIP, GSPT2, GTF2A2, GTF2E2, GTF2H2, GTF2IRD1, GTF3A, GTF3C3, GTF3C4, GTPBP3, GUF1, H1-2, H1-3, H2AC15, H2AC17, H2AC18, H2AC25, H2AZ2, H3-3B, HACL1, HAGH, HAUS2, HBP1, HCAR3, HCFC2, HCRTR2, HDAC10, HDAC2, HDDC2, HDDC3, HDGF, HDGFL3, HEATR6, HEBP2, HECTD2, HIBADH, HIF1AN, HILPDA, HINT1, HINT3, HIVEP1, HLA-A, HLA-B, HLA-C, HMGN1, HMGN4, HMGXB4, HNRNPA1L2, HNRNPA2B1, HNRNPD, HNRNPF, HNRNPH1, HNRNPH3, HNRNPK, HNRNPLL, HNRNPUL1, HOMER2, HPF1, HPRT1, HSBP1, HSCB, HSD11B2, HSD17B11, HSDL2, HSP90AA1, HSP90AB1, HSPA13, HSPA1A, HSPA5, HSPB1, HYOU1, HYPK, IBTK, ICMT, IDH1, IDH3B, IDUA, IFI6, IFRD2, IFT46, IGF2R, IGFBP4, IGFBP5, ILDR2, IMP3, INO80C, INO80E, INPP5F, INPP5K, INSIG1, INTS11, INTS4, INTS5, INTS8, INTU, INVS, IPO5, IPO9, IQCB1, IQGAP1, IRAK1BP1, IRF3, IRGQ, IRX1, ISOC1, ISY1, ITGB1, ITGB1BP1, ITSN1, JAGN1, JAKMIP2, JAM2, JAM3, JPH4, JPT1, JRKL, JTB, KAT6A, KAT7, KATNAL1, KCND3, KCNH2, KCTD18, KDM1B, KDM3B, KDM4A, KDM4C, KDM6B, KGD4, KHDRBS3, KIAA0319L, KIAA1328, KIF16B, KIF20B, KIF21A, KIF23, KIF5A, KIF5B, KIFC1, KLC1, KLF11, KLF15, KLHDC2, KLHDC8B, KLHL28, KLHL7, KLHL8, KMT2B, KMT5B, KPNA2, KPNA3, KPNA5, KPTN, KRAS, KRI1, KRTCAP2, KSR2, LAMB2, LAMP2, LAMTOR1, LAMTOR4, LAMTOR5, LAP3, LAPTM4A, LARS1, LAS1L, LATS1, LBR, LCMT2, LCNL1, LDAH, LDB3, LEPR, LHFPL2, LIAS, LIN54, LMNA, LMNB2, LMO4, LNP1, LNPK, LPAR6, LPCAT1, LPCAT3, LPIN2, LRIF1, LRIG3, LRP10, LRP3, LRP6, LRPPRC, LRRC14, LRRC37A3, LRRC42, LRRC75A, LRRFIP2, LRSAM1, LSM14A, LSM3, LSM5, LSM6, LSM7, LTC4S, LTV1, LY6E, LYRM4, MACF1, MAFB, MAGOH, MALSU1, MAOB, MAP1B, MAP2K1, MAP2K2, MAP3K11, MAPK1IP1L, MAPK8IP1, MARCHF1, MARCHF7, MAT2A, MAT2B, MBD6, MBNL2, MBTD1, MCAT, MCM5, MCOLN1, MCRIP1, MCRIP2, MDFI, MDFIC, MDK, ME3, MECR, MED10, MED26, MED28, MED31, MED4, MELK, MESP1, METTL14, METTL17, METTL18, METTL25, MEX3A, MEX3B, MFN2, MFNG, MFSD1, MGA, MGP, MGRN1, MICOS10, MICU1, MICU3, MIMS2, MINDY4, MIX23, MIXL1, MKRN2, MKRN3, MLF2, MLX, MMAB, MMP14, MMP2, MMUT, MOCS3, MORF4L1, MORN2, MOSPD2, MPC2, MPST, MRAP2, MRFAP1, MRGBP, MRPL10, MRPL13, MRPL14, MRPL22, MRPL24, MRPL28, MRPL3, MRPL33, MRPL37, MRPL42, MRPL45, MRPL46, MRPL47, MRPL52, MRPL58, MRPS15, MRPS2, MRPS21, MRPS28, MRPS30, MRPS7, MSL1, MSRB2, MT1E, MTHFD2, MTHFS, MTLN, MTMR12, MTOR, MTRES1, MTRF1, MTRFR, MTX3, MUC20, MVB12A, MYCL, MYG1, MYL12A, MYLK2, MYOZ3, MYPOP, MZT1, MZT2B, N4BP1, NACA, NACAD, NADK, NADK2, NAP1L1, NBEAL1, NBPF15, NCBP2, NCLN, NCOA5, NCOR1, NDRG3, NDUFA12, NDUFA6, NDUFA9, NDUFAF5, NDUFAF8, NDUFB1, NDUFB6, NDUFB9, NDUFC2, NDUFS6, NDUFS8, NDUFV2, NDUFV3, NECAB3, NEDD4L, NEK4, NELFA, NELFB, NEU1, NFIX, NFKBIA, NFRKB, NFYB, NHLH1, NIPSNAP1, NKTR, NLGN4X, NME7, NOA1, NOL7, NONO, NOP14, NOP2, NOTCH2, NOVA1, NPDC1, NPEPPS, NPHP1, NPRL2, NR1H3, NR4A2, NRCAM, NRP1, NRXN1, NSA2, NSFL1C, NSUN6, NT5C3B, NT5DC2, NT5M, NTHL1, NUAK2, NUCKS1, NUCLEOLIN, NUDCD2, NUDT1, NUDT16L1, NUF2, NUP42, NUP54, NUP62, NUP93, NUSAP1, NVL, NXT1, OAZ1, OBSCN, ODF2, OGFOD2, OGFR, OPA3, ORC2, ORC4, OS9, OSBPL3, OSGIN2, OSTC, OSTM1, OTOR, OTUB1, PABIR1, PACC1, PACRGL, PAFAH1B1, PAFAH1B3, PAFAH2, PAK2, PAK3, PAK4, PALB2, PAM16, PANX1, PAPOLA, PARK7, PARP1, PARP11, PARP9, PARVB, PAXIP1, PBXIP1, PCBP4, PCDHB10, PCDHB15, PCDHB2, PCED1A, PCF11, PCGF3, PCLAF, PCNP, PCOLCE, PCYT2, PDCD10, PDCD5, PDE4D, PDGFC, PDIA4, PDLIM2, PDP1, PDXDC1, PDZD8, PEG10, PELI1, PELO, PER3, PET100, PET117, PEX13, PFDN2, PFKL, PGLS, PGM2, PGM3, PGRMC2, PGS1, PHC2, PHF20L1, PHGDH, PHIP, PHPT1, PHYKPL, PIAS2, PIAS4, PICALM, PIGC, PIGG, PIGU, PIGX, PIM1, PIP4P2, PIP5K1A, PIP5KL1, PITPNB, PKD2, PKDCC, PKIG, PKM, PLAA, PLAAT3, PLCB2, PLCB3, PLCH2, PLEKHB1, PLEKHB2, PLEKHF2, PLK2, PLPP1, PLPP5, PLPP7, PLTP, PNO1, PNPLA2, PNPLA8, POC5, POFUT1, POGK, POLD2, POLDIP3, POLE3, POLH, POLR1C, POLR1G, POLR1H, POLR2I, POLR3E, POM121C, POMP, POPDC3, POT1, POU3F2, PPCS, PPFIA1, PPHLN1, PPIA, PPID, PPIL1, PPIP5K2, PPM1E, PPM1H, PPP1CA, PPP1CB, PPP1R13L, PPP1R15B, PPP1R35, PPP1R37, PPP2R1A, PPP2R2A, PPP2R3C, PPP4R1, PPP4R2, PPP4R3A, PPP4R3B, PPP5C, PPTC7, PRDX3, PRDX4, PRDX5, PRDX6, PRELID1, PREPL, PRKAR2A, PRKCI, PRKD2, PRKD3, PRKRA, PRLR, PRMT2, PRMT9, PRPF18, PRPF19, PRPF6, PRPF8, PRPS2, PRR14L, PRRC1, PRRC2B, PRSS27, PRTG, PRXL2A, PSMA6, PSMA7, PSMB5, PSMC1, PSMC2, PSMC4, PSMD1, PSMD10, PSMD13, PSMD2, PSMD3, PSMD8, PSME2, PSME3IP1, PSPC1, PSRC1, PSTK, PTCH1, PTCH2, PTGDS, PTK2, PTMA, PTP4A2, PTPRD, PTRH1, PTRH2, PTX3, PUM1, PUS3, PWP1, PWP2, PXYLP1, PYCR2, PYGO2, PYM1, PYURF, QRICH1, QRICH2, RAB11B, RAB11FIP4, RAB1B, RAB24, RAB33A, RAB3A, RAB3GAP1, RAB4A, RAB6B, RAB9A, RABEP1, RABEPK, RABGGTB, RACK1, RAD23A, RAMAC, RANBP3, RANGAP1, RAP2A, RAPGEF6, RARS2, RASA1, RASSF2, RASSF7, RASSF9, RAVER1, RBBP6, RBFOX2, RBFOX3, RBIS, RBM12B, RBM15B, RBM18, RBM19, RBM27, RBM42, RBM8A, RBMX2, RCC2, RCN1, RCN2, RCOR3, RDX, REEP4, RELA, REPIN1, REXO2, REXO4, RFNG, RGMB, RGS17, RGS7, RHBDD2, RHOA, RHOBTB3, RHOJ, RIC8B, RIDA, RIMS1, RINL, RIOX2, RIPOR2, RLF, RLIG1, RMI1, RMP64, RNASEH2B, RND3, RNF113A, RNF114, RNF121, RNF13, RNF145, RNF19A, RNF31, RNF8, ROBO3, ROMO1, RP9, RPAP1, RPIA, RPL12, RPL13, RPL15, RPL17, RPL18A, RPL21, RPL23, RPL23A, RPL28, RPL29, RPL31, RPL34, RPL35, RPL35A, RPL36, RPL36A, RPL36AL, RPL37, RPL38, RPL8, RPP25, RPP40, RPS10, RPS12, RPS14, RPS15, RPS15A, RPS16, RPS18, RPS19, RPS19BP1, RPS21, RPS23, RPS25, RPS27, RPS29, RPS3A, RPS5, RPS6, RPS6KA5, RPUSD2, RRP7A, RRS1, RSBN1L, RSF1, RSPH3, RSPRY1, RSRC2, RSU1, RTF2, RTL8C, RTN2, RTRAF, RUVBL2, RWDD4, RXRB, RYK, S100PBP, SAFB, SALL2, SAMD4A, SAMTOR, SAP18, SAP30BP, SAP30L, SATB1, SAXO2, SAXO5, SBNO1, SBSPON, SCAF11, SCAMP4, SCAND1, SCP2, SCRN3, SDC2, SDHA, SDHAF3, SDHC, SEC22C, SEC61A1, SEC61B, SEC61G, SEC63, SEL1L, SELENOP, SELENOW, SEMA4D, SEPHS1, SEPSECS, SEPTIN11, SEPTIN5, SEPTIN9, SERAC1, SERINC1, SERPINE2, SERTAD3, SETBP1, SETD7, SETMAR, SEZ6L2, SF1, SF3A3, SFI1, SFPQ, SGCD, SGO2, SGSM3, SH2B2, SH2D2A, SH3BP5L, SH3YL1, SHC2, SHF, SHMT1, SHOC2, SHROOM2, SIGIRR, SIK1, SIMC1, SIN3A, SIRT5, SIX5, SKA2, SKIC2, SKIC3, SKP1, SLC10A3, SLC22A17, SLC25A20, SLC25A22, SLC25A23, SLC25A29, SLC25A38, SLC25A51, SLC26A2, SLC2A11, SLC30A6, SLC30A7, SLC35A3, SLC35A5, SLC35B3, SLC36A1, SLC43A1, SLC44A2, SLC4A1AP, SLC50A1, SLC66A3, SLC6A11, SLC6A9, SLC75A1, SLC7A6OS, SLC8A1, SLC8A2, SLC9B2, SLCO1A2, SLX9, SMAD1, SMAD5, SMARCA1, SMARCAL1, SMC5, SMG7, SMIM14, SMIM19, SMIM26, SMIM30, SMKR1, SMS, SNAP29, SNRNP25, SNRNP70, SNRPC, SNRPD3, SNX18, SNX3, SNX8, SORBS3, SOSTDC1, SOX3, SOX9, SP5, SPAG9, SPATA33, SPECC1, SPEF2, SPG11, SPG21, SPIN1, SPOP, SPTBN4, SPX, SQLE, SRD5A1, SREBF2, SREK1IP1, SRI, SRM, SRP54, SRPRB, SRRM2, SRRM3, SRRT, SRSF12, SRSF3, SRSF5, SRSF7, SSB, SSBP1, SSNA1, SSR3, SSTR2, ST13, ST3GAL2, ST3GAL3, STARD9, STIP1, STK25, STK32C, STKLD1, STMN3, STOML2, STRADA, STRBP, STT3B, STX16, STX17, STX4, STX5, STX7, SUB1, SUCO, SUFU, SUGCT, SULT1C4, SULT4A1, SUMF2, SUMO1, SUMO2, SUN2, SUPT16H, SUPT3H, SUPT4H1, SURF1, SURF2, SUSD4, SYF2, SYNCRIP, SYNGR1, SYNJ2BP, SYT7, SYVN1, TACC3, TAF10, TAF11, TAF1D, TAF5, TAF6L, TAF7, TAF9, TAFA5, TAGLN3, TAOK2, TAPT1, TARBP1, TARS2, TATDN1, TAX1BP1, TAX1BP3, TBC1D10B, TBC1D16, TBC1D17, TBC1D20, TBC1D23, TBC1D32, TBCA, TBCC, TBCCD1, TBPL1, TBX6, TCEA1, TCEA3, TCEAL8, TCEAL9, TCERG1, TCERG1L, TCF4, TCP1, TCTN1, TDRD3, TECR, TEF, TEFM, TENT5A, TEX22, TEX261, TFB1M, TFDP2, TFG, TGS1, THAP5, THOC1, THSD7A, THYN1, TIGD3, TIMELESS, TIMMDC1, TKFC, TLCD3A, TLE6, TM2D3, TM7SF2, TMA16, TMBIM6, TMCC1, TMCO1, TMED10, TMED3, TMED4, TMEM108, TMEM121, TMEM126B, TMEM128, TMEM129, TMEM131, TMEM138, TMEM145, TMEM14A, TMEM14B, TMEM160, TMEM168, TMEM169, TMEM181, TMEM230, TMEM237, TMEM243, TMEM245, TMEM256, TMEM45A, TMEM50A, TMEM62, TMEM63B, TMEM67, TMEM70, TMEM87A, TMOD1, TMPO, TMTC4, TMUB2, TOGARAM1, TOM1L1, TOMM40, TOMM7, TOMM70, TOP3B, TOP6BL, TOR1A, TOR1AIP1, TOX3, TP53I3, TP53TG3D, TPD52, TPM1, TPST1, TPT1, TPX2, TRA2B, TRAIP, TRAM1, TRAPPC4, TRIM16, TRIM24, TRIM25, TRIM56, TRIP11, TRIQK, TRMT11, TRMT2A, TRMT5, TRO, TSC22D2, TSC22D4, TSEN15, TSEN34, TSEN54, TSG101, TSKU, TSLIG1, TSNAX, TSPAN14, TSPAN3, TSPAN5, TSPO, TSPYL2, TSR2, TTC14, TTC32, TTC36, TTC7A, TTF1, TTI2, TTLL11, TUBB2A, TUBD1, TUBG1, TUBGCP4, TXLNG, TXN, TXNDC12, TXNL1, TXNL4A, TXNRD3, U2AF1, U2SURP, UBA52, UBAC2, UBALD2, UBC, UBE2D4, UBE2E2, UBE2F, UBE2J1, UBE2N, UBN1, UBR5, UBXN2A, UCHL3, UCK2, UEVLD, UFSP2, UHMK1, UIMC1, ULK3, UMPS, UPF2, UPF3A, UQCC2, UQCC4, UQCR10, UQCRC2, UQCRFS1, USO1, USP10, USP11, USP4, USP9X, UTP14A, UTY, UXS1, VAMP2, VCF2, VDAC1, VMA22, VPS26A, VPS29, VPS37A, VPS37B, VPS37C, VPS53, VRK1, VSTM4, VTA1, VTI1B, WAC, WAPL, WASHC3, WDHD1, WDR11, WDR19, WDR27, WDR33, WDR41, WDR53, WDR54, WDR62, WDR73, WNK1, WRN, WRNIP1, XIAP, XRCC6, XRN1, XTBD1, YIPF4, YTHDF3, YWHAE, ZBED8, ZBTB1, ZBTB39, ZBTB43, ZBTB48, ZC3H10, ZC3H14, ZC3H7A, ZC3HC1, ZCCHC17, ZDHHC3, ZDHHC4, ZEB2, ZFAND1, ZFC3H1, ZFP82, ZFX, ZFYVE21, ZHX3, ZIC1, ZKSCAN1, ZMAT2, ZMIZ2, ZMPSTE24, ZMYM3, ZNF112, ZNF124, ZNF132, ZNF182, ZNF195, ZNF226, ZNF234, ZNF254, ZNF256, ZNF260, ZNF283, ZNF324, ZNF346, ZNF384, ZNF394, ZNF415, ZNF416, ZNF420, ZNF461, ZNF462, ZNF484, ZNF487, ZNF514, ZNF521, ZNF524, ZNF529, ZNF530, ZNF532, ZNF536, ZNF549, ZNF550, ZNF574, ZNF576, ZNF580, ZNF585B, ZNF594, ZNF610, ZNF623, ZNF626, ZNF627, ZNF638, ZNF66, ZNF680, ZNF692, ZNF701, ZNF718, ZNF737, ZNF74, ZNF800, ZNF821, ZNF862, ZNF865, ZNF93, ZNG1B, ZNHIT1, ZNHIT6, ZRSR2, ZSCAN18, ZXDB, ZYX
